Gene lists read by software from the paper's tables and supplementary files (Rummagene). Names were converted to human gene symbols, whatever the organism studied; row order is not kept.

Genes (25): BMP4, CCL17, CCL18, CCL2, CCL21, CCL8, CD40LG, CSF3, CX3CL1, CXCL1, CXCL12, CXCL13, CXCL5, CXCL8, IL10, IL12A, IL12B, IL17F, IL23A, IL27, IL6, MSTN, NODAL, OSM, TNFSF11
Column: v1.xml-Table_II-Gene_Symbol

Paper: PMC6179953
